Paper: PMC6013912
Source: Rummagene, which extracts columns of genes from supplementary tables. Genes are given as human symbols even where the study used another organism, and not in the table's order.

Column: 40246_2018_161_MOESM3_ESM.xlsx-List-Unnamed_2
Caption: genes associated with human deafness was compiled from a public dataset (http://hereditaryhearingloss.org/; Additional file **3**)  Deafness genes. Genes associated with deafness compiled from www.hereditaryhearingloss.org (updated 3/13/17), and the differential expression results for the mouse orthologs of the deafness genes. (XLSX 37 kb)
Genes (120): PAX3, POLR1D, PTPRQ, USH1G, P2RX2, WHRN, COL4A3, GRHL2, MYH9, SLC17A8, GRXCR2, TMC1, PDZD7, TBC1D24, FOXI1, KARS1, ACTG1, SERPINB6, STRC, CABP2, MYO7A, TNC, LOXHD1, GPSM2, GIPC3, POU4F3, EDNRB, ILDR1, SYNE4, EDN3, TMEM132E, CHD7, EPS8, SEMA3E, NARS2, HGF, PRPS1, COL4A4, COL9A2, HOMER2, MET, TSPEAR, NDP, SIX1, TK2, OTOGL, GSDME, CLDN14, CRYM, ESRRB, POLR1C, ELMOD3, EYA1, CLIC5, USH1C, OTOA, CCDC50, TPRN, PNPT1, KCNE1, KCNQ1, CEACAM16, MYO3A, HARS2, CIB2, PCDH15, MYO6, COL11A1, ADCY1, COL11A2, SNAI2, SMPX, CDH23, ADGRV1, RIPOR2, POU3F4, BSND, TECTA, TMPRSS3, COL4A6, MYO15A, LARS2, MARVELD2, KCNQ4, DIAPH3, TCOF1, GRXCR1, SLC26A4, DIAPH1, RDX, CLPP, BDP1, COCH, ESPN, EYA4, TRIOBP, DCDC2, GJB6, HSD17B4, TJP2, TMIE, SLC26A5, USH2A, PJVK, CLRN1, GJB3, WFS1, COL4A5, LHFPL5, COL9A1, MITF, SOX10, OTOG, MYH14, GJB2, OSBPL2, SIX5, KCNJ10, OTOF, MSRB3

Column: 40246_2018_161_MOESM3_ESM.xlsx-List-Unnamed_3
Genes (121): SYNE4, MYO6, COCH, CCDC50, EYA4, HGF, ESPN, COL4A4, KCNE1, KCNQ4, MYH14, LOXHD1, FOXI1, PAX3, HSD17B4, EDN3, ESRRB, OTOG, SLC17A8, STRC, POU3F4, TJP2, MYH9, MYO15A, GRHL2, RIPOR2, RDX, DCDC2, MYO7A, BSND, CLIC5, USH1C, GJB6, OTOA, SNAI2, ILDR1, EPS8, PNPT1, GPSM2, SIX1, USH1G, KCNQ1, SMPX, TECTA, DIAPH1, WFS1, CABP2, SLC26A4, MITF, CHD7, USH2A, GJB3, LHFPL5, ACTG1, NDP, GRXCR1, BDP1, SLC26A5, COL4A3, DIABLO, GSDME, OSBPL2, CLPP, POLR1C, NARS2, HARS2, CEACAM16, CDH23, KARS1, TNC, ADCY1, GRXCR2, EYA1, CLDN14, P2RX2, TSPEAR, CLRN1, COL9A2, TMEM132E, LARS2, COL4A6, TCOF1, TMC1, ADGRV1, PRPS1, KCNJ10, OTOGL, HOMER2, WHRN, MYO3A, GIPC3, PCDH15, SIX5, DIAPH3, SERPINB6, MSRB3, COL4A5, TRIOBP, CRYM, PTPRQ, EDNRB, POU4F3, POLR1D, TBC1D24, COL9A1, MARVELD2, CIB2, GJB2, MET, OTOF, ELMOD3, TMPRSS3, PDZD7, SOX10, SEMA3E, LRTOMT, TMIE, TPRN, COL11A1, PJVK, COL11A2

Column: 40246_2018_161_MOESM3_ESM.xlsx-Expression-HGNC
Genes (134): COL11A2, KCNJ10, ACTG1, STRC, COL2A1, COL11A1, TJP2, OTOF, RIPOR2, S1PR2, KARS1, TBC1D24, DIAPH3, RDX, CHD7, EPS8L2, MCM2, WHRN, HOMER2, PJVK, SOX10, CIB2, CLDN14, POU4F3, KCNQ1, MITF, CCDC50, SLC26A5, COL4A6, PNPT1, COL4A4, NARS2, P2RX2, SNAI2, EYA4, GRHL2, LRTOMT, DMXL2, COL4A5, CLRN1, ADCY1, BDP1, CRYM, LOXHD1, TMC1, GJB6, CD164, AIFM1, DIAPH1, PAX3, CDC14A, MET, CLIC5, GIPC3, SMPX, OTOA, CDH23, ESRRB, LHFPL5, MYO15A, SERPINB6, TMPRSS3, POLR1D, PRPS1, SIX5, MYO7A, GRXCR1, TECTA, DCDC2, ELMOD3, USH1G, TMIE, OTOGL, CLPP, MYH14, HGF, GRXCR2, WBP2, ESPN, CEACAM16, ADGRV1, HSD17B4, SLC17A8, OTOG, WFS1, SEMA3E, MYH9, EYA1, FOXI1, ROR1, MYO6, COCH, COL9A2, POU3F4, PTPRQ, USH1C, KCNQ4, TRIOBP, EDN3, GJB2, NDP, TCOF1, GPSM2, PCDH15, KCNE1, MSRB3, TNC, GJB3, BSND, ILDR1, EDNRB, MYO3A, KITLG, GSDME, SYNE4, POLR1C, PDZD7, CABP2, TPRN, SIX1, COL4A3, TSPEAR, DIABLO, USH2A, TMEM132E, SLC26A4, LARS2, COL9A1, OSBPL2, HARS2, EPS8, SLC22A4, MARVELD2, HARS1

Column: 40246_2018_161_MOESM3_ESM.xlsx-Expression-All_Ensembls
Genes (129): LRRC51, USH1C, KITLG, DCDC2, WBP2, KARS1, GSDME, NARS2, TNC, TSPEAR, GPSM2, SYNE4, KCNJ10, OSBPL2, FOXI1, MITF, TMC1, MYO3A, GRXCR2, SLC26A5, ESRRB, TBC1D24, SNAI2, OTOA, ESPN, TPRN, USH1G, SIX1, PDZD7, GIPC3, GRHL2, COL4A6, COL2A1, GRXCR1, DIAPH1, MYH14, CLPP, P2RX2, COL11A1, OTOF, CD164, S1PR2, SIX5, RDX, NDP, ELMOD3, EYA1, EDNRB, HARS2, SMPX, SLC17A8, AIFM1, TMIE, ADCY1, CLIC5, DMXL2, LHFPL5, POLR1C, SLC26A4, TMPRSS3, EPS8, CCDC50, POU3F4, EYA4, TMEM132E, GJB2, GJB6, TCOF1, COL9A1, PNPT1, CEACAM16, CLDN14, HGF, DIABLO, ADGRV1, CDH23, DIAPH3, SOX10, EDN3, USH2A, COL4A5, MYO7A, CHD7, WFS1, PJVK, HARS1, CIB2, RIPOR2, COL9A2, OTOGL, PRPS1, PTPRQ, POU4F3, SLC22A4, LARS2, CDC14A, HOMER2, STRC, HSD17B4, TRIOBP, KCNQ4, MSRB3, SERPINB6, COL4A4, COCH, MCM2, EPS8L2, MYO15A, BSND, ILDR1, CLRN1, ROR1, ACTG1, OTOG, MYO6, MET, PCDH15, POLR1D, CABP2, COL4A3, WHRN, GJB3, SEMA3E, LOXHD1, KCNE1, MYH9, PAX3, TJP2, TECTA
